Gene lists read by software from the paper's tables and supplementary files (Rummagene). Names were converted to human gene symbols, whatever the organism studied; row order is not kept.

Genes (488): CNBD1, CACNA2D3, ARHGEF10L, FAM174A, RGS21, FOXA2, EPB41L4A, FAM241A, MTFR2, KCNIP4, TPRG1L, TSPAN5, RASA1, ESR2, TMEM217, TFAP2D, XPNPEP1, ANK3, GRID1, FLRT2, GABRG2, KIF26B, ARHGEF16, KLB, TBL1XR1, NFIB, TBC1D32, GOLIM4, UNC5C, HEMK2, FGD2, GTF2A1, SLC4A3, CBY1, HEMGN, TACR3, EPHA3, RALYL, CASZ1, KL, FABP3, TNFAIP8, PIGO, ATF3, FOXE1, ENPP3, ADARB2, PKN2, GMNC, POLE2, SEMA6A, TAFA2, HDDC2, SPATA19, LTAP1, RIMS1, NUDCD1, STARD13, FARP1, ZBTB2, LRRC27, SLC27A6, CPLX2, ARMH4, ADGRL4, OPCML, BNIP3, LCORL, TFAP2B, MTX2, CNTN1, RO60, RGS2, ZSWIM6, PKHD1, MGAT2, PFKP, ZWINT, DMXL1, UQCRH, BTG1, CSNK1G3, KIAA2013, NCOA2, PTH, SMAD2, ETV1, GRIN2B, SRSF3, HNRNPA3, DEFB112, PRDM16, MAN1A1, CERS6, LMOD2, PRDM14, ZFAND3, API5, PID1, AKAP19, ARPP21, PLEKHG7, CTLA4, PRKCE, MATN1, MAP4K4, C6orf118, BCAR3, ITGB3BP, GULP1, MRPL22, SMIM14, EIF4E, DMC1, CD28, PDE1A, AVPR1A, GCNT4, HNMT, PTBP2, HSF2, NOP58, HUS1, EFR3A, PTPN3, SUCLG2, CXXC4, RPS26, QKI, KHDRBS3, GLRX2, MTF2, STX18, WDFY4, CENPE, SUCLG1, CLNK, HNRNPDL, ATP13A3, TNFAIP3, TAFA1, KCNC2, CTNNA2, LOXHD1, ST3GAL1, GP5, JADE2, SGPP1, SOD1, PAX1, CADM1, KCTD12, ZNF804A, KCNH7, DPYD, SYNDIG1, MSX1, KATNAL2, BOD1L1, RORA, MMRN1, WAPL, VAC14, GKAP1, RCC2, KLHDC1, DISP3, BMPR1B, HYCC2, C8orf34, ACVR2A, IL1RAP, FAM43A, CRMP1, KIF2A, STXBP5, ICOS, ALPK1, ATP13A4, VGLL4, STK38, STPG2, OSBPL8, XCL1, TRIM29, OPA1, NTNG2, DPH6, ORC2, SEMA3A, NVL, VASH1, TBC1D22A, NIPAL2, TMEM135, EPB41L2, ACTBL2, CSMD3, WASL, LARP6, HTR1A, WDR75, SOX5, PCDH7, ATP1B1, HIBCH, DNAJB9, LRRC4C, PAX3, PGM1, CPEB2, POFUT3, NR2F2, IQGAP2, TAFA5, SRBD1, ANK2, EFCAB7, XPA, SLC6A1, ADGB, DZIP3, STK3, TTLL5, SERINC2, SLC16A7, TMPO, PRKAR1A, HRH2, SORCS1, FBXO2, CHDH, TMEM200A, SGCD, NAV3, LRRC18, UCHL5, VCP, ASAP1, CLINT1, LRR1, RUNX2, PPHLN1, DEPDC1, RTCA, GARIN6, ASTN1, PDZRN4, PLK2, TPRG1, PKHD1L1, PPARGC1A, NRG1, ACO1, GCNT3, ATXN7L3B, CYP27C1, PICALM, THSD7A, CDC73, VPS13C, ATOSB, XXYLT1, EED, PIAS2, NENF, NMS, OSBPL3, TMEM106B, SLC35F4, KYNU, CPQ, PCSK1, ADGRB3, STK32C, LRRC7, CAST, TYRP1, FBXO6, ATG7, RPL36A-HNRNPH2, ARHGAP24, ZNF385D, EFNA5, EVC, CHST10, SLC12A2, BRINP2, LAPTM5, GJA1, UBE2K, OLIG3, ESR1, CDKL3, YWHAZ, THBD, FAM81A, MEGF6, PTPRD, THSD7B, GSDME, OGFRL1, PRR16, PDE10A, FBN2, CDH4, PDCL3, GRM1, HACE1, ZNF608, AGBL1, SLITRK1, ADCY8, ZNF134, KCNN2, CXCR4, ACTRT2, PDE7B, KCNA1, TNS3, SKOR2, LIAS, CMTR1, RXRG, NPY, LRRC49, ESRRB, TIMP3, ZDHHC14, P3H2, DDX31, GALNTL6, HES1, VWC2, UACA, AK8, CACHD1, TLE4, ETNK1, DNAAF2, GTF3C4, NEUROG2, DACH1, PCDH15, ARL4A, GALC, NUDT12, RPL17, HIP1, TMEM207, SLITRK5, HSD17B4, TUSC1, LRRC15, UBE2B, CBX1, IL17RB, B3GALT2, TLE3, AQR, RFC1, ZDHHC17, TENT5A, NELL2, CACNA1D, MTHFD1, TSHR, XTBD1, SEL1L, BIN1, HS3ST1, MAP3K5, CAPS2, INPP5A, CCSER1, BCLAF1, SERPINI1, GBA3, PEX2, FIGN, SIX2, DACT2, MPDZ, SETX, TBC1D22B, INPP4B, ATP10A, TP63, TSPYL5, BCHE, MKI67, SORCS3, CEP128, FAM227A, ANXA2, USP25, LCA5, TEX36, TFPI, CLDN16, CCNG1, RPRM, CAAP1, GXYLT1, DNTTIP2, PIK3C2B, MOXD1, SNTG1, KCNS2, ROR1, RNF8, ENPP1, GLRX3, ZFAT, NBAS, EDIL3, ADGRL2, CDC14A, ARHGAP22, RGS1, NTM, ACTR8, MGMT, GRIK2, GALNT8, MORC1, STOML2, WNT5A, PDHA2, HAS2, TMEM242, ADRA1B, BCKDHB, ATF7IP, SHH, ASB15, GCLM, TPK1, ZHX2, ABCA13, SEMA3D, LRRN3, UGDH, CCL26, FAR1, SLC6A11, TRIOBP, ACTB, MAPK10, FBXO33, AHI1, ZGRF1, FBXO44, RBM33, NBEA, RNF145, PIM1, PTPRU, CHD1, RGS7, PTPN13, CCN2, E2F7, HUNK, TMTC2, ASS1, OAF, UNC13B, TMEM126B, PLOD1, WDFY3, CDH26, KIF27, PDS5B, DRD1, FANCG, LMO4, PADI4, PDCD6IP, FUBP3, KCNMB2, SH3BGRL2, FAM135B, CLDN1, POU2F3, LPIN1, DNAJB5, SPATA31G1
Column: DataSheet1.xls-Table_S5-Unnamed_4
Caption: Click here for additional data file

Paper: PMC10666172
